Paper: PMC8257535
Source: Rummagene, which extracts columns of genes from supplementary tables. Genes are given as human symbols even where the study used another organism, and not in the table's order.

Column: 12035_2021_Article_2312.nxml--Gene_and_SNP
Genes (5): COMT, DRD1, DRD3, DRD4, OPRM1
